Paper: PMC10183171
Source: Rummagene, which extracts columns of genes from supplementary tables. Genes are given as human symbols even where the study used another organism, and not in the table's order.

Column: peerj-11-15356-s004.txt--; peerj-11-15356-s003.txt--; peerj-11-15356-s005.txt--; peerj-11-15356-s006.txt--
Caption: Multiple unpaired t tests of Figure 4B  Click here for additional data file
Genes (9): UBD, SAA2, PSMB9, CD74, CCL5, SAA1, CD3G, PSMB8, GZMB
